Paper: PMC10039525
Source: Rummagene, which extracts columns of genes from supplementary tables. Genes are given as human symbols even where the study used another organism, and not in the table's order.

Column: 12903_2023_2887_MOESM8_ESM.xls-Suppl_table8-NF1C-NF1E_dmr_filt-promoter
Caption: enriched in genes that regulate cell junction, synapse, and membrane (Fig. 6A, Suppl. Table **8**)  Additional file 8: Suppl. Table 8. Summary of DMGs at promoter and gene body in NFs samples with or without low-dose arecolinetreatment
Genes (321): AADAT, AARSD1, ABCC6, ACSL5, ACTR3C, ACVRL1, ADAMTS18, AEBP1, AFF2, AFF3, AHRR, AJAP1, ALKAL1, ALKAL2, ANKRD30B, ANO1, APBA2, ARHGAP45, ARHGEF25, ARHGEF4, ASTN2, ATP10A, B3GAT1, BCAT1, BEX4, BHLHA9, BRINP1, BTG3, C17orf107, C19orf33, C1QL2, CA10, CA4, CA7, CALCA, CAMK2B, CBFA2T3, CBLN1, CBX7, CCDC106, CCDC125, CCDC185, CDH6, CDH7, CDT1, CFAP44, CHN2, CHRDL2, CHST13, CHST15, CHST8, CIZ1, CLDN10, CLDN4, CLDN5, CNIH3, CNKSR2, CNRIP1, COL11A2, COLEC12, CPAMD8, CPXM1, CREB1, CTBP2, CTNND2, CUX2, CYP27A1, DAB1, DCDC2C, DIPK1B, DLGAP3, DLL3, DNASE1L2, DOK4, DPYSL4, DRD4, DYRK1B, E2F8, EBF3, ECEL1, ECPAS, ECRG4, EEF1A2, EID3, ELAVL2, ELMO1, EML1, ENTREP1, EPB41L3, FAM110B, FAM131A, FAM163A, FAM163B, FAM240C, FBP1, FGF12, FGF4, FIGLA, FLNC, FLT4, FN3K, FNDC10, FOXB1, FRMD3, FSCN2, FUNDC2, GABBR2, GABRB3, GABRD, GABRG3, GAL, GALNT17, GALR2, GAREM2, GBGT1, GDF10, GDF6, GDF7, GNA14, GPC5, GPR135, GPR50, GPR83, GRB10, GREM1, GRID1, GRIN3A, GRM6, HBM, HECW1, HNRNPF, HOXA3, HS3ST4, HS3ST6, HSPA1L, HYAL1, ID4, IRF8, IRX1, ISM2, KCNA7, KCNB2, KCNC1, KCNC3, KCND2, KCNH4, KL, KLHL34, KRT17, KRTAP2-1, L3MBTL4, LAMA1, LEPR, LHX2, LRPAP1, LRRC4, LRRFIP1, LUZP2, LVRN, MAGEA3, MAGEA6, MAP1LC3A, MAST2, MATK, MCTP1, MDGA2, METTL24, MFAP3L, MINAR1, MIXL1, MLNR, MMD2, MPPED1, MYO15B, NALF1, NEK6, NEUROG1, NKX6-2, NPB, NPR1, NRG3, NRK, NWD2, NXPH2, ONECUT1, OR6J1, PACSIN1, PALM, PALM2AKAP2, PARP15, PAX2, PCBP3, PDE10A, PEG3, PEX5L, PGAP6, PHACTR3, PHF19, PHOSPHO1, PIANP, PIEZO2, PIM2, PKDREJ, PNCK, PNMA3, POM121L2, POMC, PPP1R14A, PPP1R16B, PRKAR1B, PRKCB, PRKCZ, PRKD1, PROB1, PROKR2, PRR18, PTH2R, PTPRM, PTPRN2, RAB11FIP4, RAB33A, RAB39A, RAB3IP, RASL12, RASSF3, RELN, RGPD2, RGS3, RGS7, RHBDD1, RNF180, RNF225, RRAGD, RUNX1T1, SBSPON, SCARF2, SCTR, SDK2, SEPTIN9, SERF2, SERP2, SHANK2, SHISA3, SHISA8, SHISA9, SLC13A5, SLC16A11, SLC16A3, SLC18A2, SLC18A3, SLC1A2, SLC22A16, SLC22A31, SLC25A48, SLC32A1, SLC40A1, SLC6A17, SLC6A3, SLC7A14, SLC9A3, SMOC1, SMOC2, SMPD3, SMTNL2, SORCS1, SORCS3, SOX17, SP9, SPDYA, SPEG, SPSB4, STXBP6, SYNE4, SYT1, SYT14, SYT9, TAC1, TAFA5, TAL2, TBC1D30, TCF15, TERB1, TM6SF1, TM6SF2, TMEFF2, TMEM130, TMEM163, TMEM178B, TMEM200C, TMEM204, TMEM229A, TMEM240, TNNI2, TOX2, TPBGL, TPM1, TRIL, TRIM58, TRPM3, TTYH1, TUNAR, TUSC1, TWIST2, UNCX, UTF1, VSX1, VWC2, WNK3, WNK4, XKR4, YIPF6, ZFP3, ZFP57, ZIC4, ZNF470, ZNF710, ZNF799, ZNF804B, ZNF853, ZNF879, ZSCAN18

Column: 12903_2023_2887_MOESM8_ESM.xls-Suppl_table8-NF1C-NF1E_dmr_filt-genebody
Genes (627): AADAT, ABCB5, ABCC6, ABI2, ACOT7, ACSF3, ACSL5, ACTR3C, ADAMTS16, ADAMTS18, ADCY5, ADGRA2, ADGRB1, ADGRD1, ADRA1D, ADRA2A, AEBP1, AFF2, AFF3, AGAP1, AGGF1, AHDC1, AJAP1, ALKAL1, ALKAL2, ALKBH6, AMH, ANKRD11, ANO1, APBA2, APC2, ARHGAP23, ARHGAP45, ARHGEF25, ARHGEF4, ARTN, ASAP2, ASB18, ASCL4, ASTN2, ATP10A, B3GALT6, B3GAT1, B3GNT6, BAIAP2, BAIAP2L1, BARHL1, BARX1, BCAS3, BCAT1, BCDIN3D, BCOR, BEND4, BEX4, BHLHA9, BRINP1, BTBD17, C12orf42, C1QL2, C1QTNF4, C2CD4D, C2orf81, C3orf80, C5orf58, CA10, CA4, CA7, CA9, CACNA1A, CACNA1H, CACNG8, CALY, CAMK1D, CAMK2B, CASZ1, CBFA2T3, CBLN4, CCDC106, CCDC126, CD8A, CDH22, CDH4, CDH6, CDH7, CDK17, CDKN1C, CDX2, CECR2, CENPV, CERS5, CFAP251, CGAS, CHADL, CHAT, CHLSN, CHRNE, CHST13, CHST8, CIZ1, CLDN10, CLDN4, CLDN5, CNIH3, CNRIP1, CNTN5, COBL, COL12A1, COL18A1, COL23A1, COL28A1, COL6A2, COLEC12, CPAMD8, CPLANE1, CPXM1, CRACDL, CRHBP, CRYBG3, CSMD2, CTNND2, CUX2, CXCL14, CYP26C1, CYP2A7, DAB1, DACH1, DCDC1, DCDC2C, DCLK1, DDO, DEDD2, DGKG, DIAPH3, DIPK1B, DLG2, DLGAP2, DLGAP3, DLL3, DNAJC3, DNASE1L2, DNM1, DOK4, DPYSL4, DRD4, DST, DTNA, DUSP8, DYRK1B, EBF3, ECEL1, ECRG4, EFCAB13, EFEMP2, EGR1, EIF3C, EIF4G3, ELAVL2, ELAVL3, ELL3, ELMO1, EMILIN2, EML1, ENDOD1, ENTREP1, EPB41L3, EPHA4, EPHB1, EPS8L1, ERLIN2, ESPN, ESX1, EVX2, EXD3, FAM110B, FAM131A, FAM163A, FAM217A, FAM43A, FAT3, FBP1, FBRSL1, FBXL7, FGF12, FGF4, FIGLA, FLNC, FLT4, FMN2, FN3K, FOXA2, FOXB1, FOXB2, FOXC2, FOXF2, FOXJ1, FPGS, FRMD4A, FRMD4B, FSCN2, GABBR2, GABRA5, GABRB3, GABRD, GABRG3, GALNT16, GALR3, GAS6, GATA3, GBGT1, GDF10, GDF7, GINS3, GJA3, GLI4, GNA14, GNAS, GPC4, GPC5, GPR135, GPR153, GPR88, GRAMD4, GRB10, GRID2IP, GRIN3A, GRM6, GSE1, HAPLN2, HBM, HCN2, HCN4, HDAC9, HECW1, HELT, HMBOX1, HNRNPF, HOXA3, HOXC4, HOXD3, HS3ST4, HS3ST6, HSPA12B, HSPA1A, HSPA1B, HSPB6, HTRA1, ICA1, ID4, IGDCC3, IL1RAPL1, INSM1, INTS9, IRF4, IRX2, IRX4, IRX5, ISL2, ITGA11, ITIH6, KBTBD11, KCNA6, KCNA7, KCNB2, KCNC1, KCNC3, KCNC4, KCND2, KCNH4, KCNK12, KCNQ1, KCNS1, KCTD19, KCTD2, KCTD8, KDM2B, KIAA0232, KIAA1671, KIF26A, KIF26B, KL, KLF4, KLHL34, KRTAP2-1, L3MBTL4, LACTBL1, LCP1, LEPR, LHFPL1, LHFPL2, LHPP, LHX1, LHX2, LHX3, LHX4, LHX5, LHX8, LHX9, LINGO3, LMF1, LMTK1, LMX1A, LMX1B, LONRF2, LPL, LRP1B, LRP5, LRRC38, LRRFIP1, LTB, LUZP2, LVRN, LY6K, LYL1, MACROD1, MAD1L1, MAGEA3, MAGEA6, MAGED1, MAGI2, MAGIX, MAMDC2, MAP1LC3A, MAP3K11, MAP3K13, MAP4, MAPT, MARCHF11, MARCKS, MAST2, MATK, MCHR2, METRNL, METTL16, METTL24, MFAP3L, MIB2, MICB, MINAR1, MLNR, MMD2, MME, MMP23B, MNX1, MPPED1, MUC4, MYO15B, MYO16, MYO1D, MYO5C, MYPOP, NACC2, NBEA, NCOA3, NCOR2, NEGR1, NEURL1, NEUROD2, NEUROG1, NFIB, NKD2, NKX2-4, NKX6-2, NLRP6, NOTCH1, NOVA2, NPR1, NR5A1, NRK, NUP153, NUP93, NWD2, NXPH1, NYAP1, OCLN, OLIG2, OPRK1, OSR2, OTUD7A, OVOL1, P2RY8, PACSIN1, PACSIN2, PAK2, PALM2AKAP2, PARD3B, PARP15, PAX1, PAX2, PAX5, PC, PCBP3, PCDH10, PCDH8, PDE10A, PDE8B, PDLIM2, PDX1, PEX5L, PHF19, PHLDB1, PHOSPHO1, PHOX2A, PIANP, PIEZO2, PIM3, PITX1, PKDREJ, PLD1, PLEKHG4B, PNCK, PNMA3, PNPLA7, POLR2F, POM121L2, POMC, PPP1R14A, PPP1R16B, PRCD, PRDM13, PRDM16, PRDM6, PRKAR1B, PRKCB, PRKCZ, PRKD1, PROB1, PROKR2, PRR18, PRRT4, PSCA, PTGDR, PTGES3L-AARSD1, PTH2R, PTPRF, PTPRM, PTPRN2, PWWP3B, RAB11FIP4, RAB39A, RAB3IP, RABGAP1L, RAI1, RANGAP1, RAP1A, RARG, RASAL2, RASGRF1, RASL12, RBFOX3, RBMS1, RELL1, RELN, RGPD2, RGS7, RGS9BP, RHBDD1, RIPK4, RNASE10, RNF180, RNF207, RNF220, RNF225, RNH1, ROBO1, RPP25, RRAGD, RTN4RL1, RUNX1T1, RYR2, S1PR5, SACK1H, SBNO2, SBSPON, SCARF2, SCFD1, SCRT2, SCTR, SDC2, SEPTIN9, SERP2, SHANK2, SHANK3, SHH, SHISA3, SHISA7, SHISA8, SHISA9, SIL1, SIM2, SIPA1L1, SIPA1L3, SIX5, SLC12A7, SLC16A3, SLC17A7, SLC18A2, SLC1A2, SLC22A16, SLC22A31, SLC5A2, SLC6A17, SLC6A3, SLC9A3, SLIT2, SMOC1, SMOC2, SMPD3, SMTNL2, SMYD3, SNAP91, SNCB, SND1, SNX20, SORCS3, SOX17, SOX5, SOX8, SP6, SP8, SPART, SPATA6, SPDYA, SPEG, SPIRE1, SPOCK2, SPON1, SPON2, SPSB4, SQSTM1, SRCIN1, STK11, STK17A, STK32C, STXBP6, SUSD6, SYT1, SYT14, SYT8, SYT9, TAFA2, TAFA5, TBC1D30, TBCD, TBX1, TBX15, TBX2, TBX3, TCF15, TEAD3, TESMIN, TFAP2B, TFAP2C, TFAP2E, THSD4, TIPE1, TJP3, TLX3, TM6SF1, TM6SF2, TM7SF2, TMEM130, TMEM132E, TMEM163, TMEM181, TMEM200C, TMEM229A, TMEM235, TMEM240, TOP3A, TOX2, TPBGL, TRABD2B, TRH, TRIL, TRIM14, TRIM58, TRPM3, TRPV3, TSHR, TSNARE1, TTBK1, TTC34, TTC6, TTC7B, TTYH1, TTYH3, TUBA1C, TUNAR, TUSC1, TWIST2, UCHL1, UNCX, VAX2, VPS37B, VSTM2B, VSX1, VSX2, VWA2, VWC2, WNK2, WNK3, WNT7B, WT1, XKR8, YIF1B, ZCCHC14, ZDHHC19, ZDHHC7, ZFP3, ZFP57, ZFR2, ZIC2, ZIC4, ZIC5, ZNF470, ZNF486, ZNF497, ZNF536, ZNF566, ZNF606, ZNF665, ZNF681, ZNF799, ZNF804B, ZNF853, ZNF879, ZSCAN18

Column: 12903_2023_2887_MOESM1_ESM.xls-Suppl_table1-diff_NF1E_NF1C-geneid; 12903_2023_2887_MOESM1_ESM.xls-Suppl_table1-diff_NF1E_NF1C-name
Caption: genes differentially expressed after low-dose arecoline treatment in NFs including 73 upregulated genes and **1**  Additional file 1: Suppl. Table 1. Summary of DEGs in NFs samples with or without low-dose arecoline treatment
Genes (54): ADH1B, ALPL, BEX1, C11orf96, C19orf81, CARMIL3, CCN5, CDKL1, CFD, CNTN1, CTU1, DPT, DRC11, EGFL6, EVA1B, FAM174C, FAM20A, FAM78A, FBLN2, FMOD, FRZB, GNG10, GPC3, GPR26, HAGHL, INAFM1, ISLR, LRP1B, LY6G6C, MRPL12, MYBPH, MZT2B, NCF2, PCSK1N, PCSK2, PDGFD, PDGFRL, PER2, PEX39, PPP1R27, PTGDS, RANGRF, RTEL1, SCNN1D, SDK1, SFRP1, SH3BP5, SHC2, SLC6A7, SPATA2L, TAX1BP3, TMIE, TPPP3, WNT16

Column: 12903_2023_2887_MOESM9_ESM.xls-Suppl_table9-C1C-C1E_dmr_filter-promoter
Caption: the key function mediated by low-dose arecoline in GO analysis (Fig. 6C, Suppl. Table **9**)  Additional file 9: Suppl. Table 9. Summary of DMGs at promoter and gene body in CAL27 samples with or without low-dose arecolinetreatment
Genes (808): AADAT, ABCC8, ABHD12B, ABO, ABR, ADAM32, ADAMTS10, ADAMTS15, ADAMTS18, ADAMTS20, ADAMTSL3, ADCY5, ADCY8, ADCYAP1R1, ADGRG2, ADGRL3, ADGRV1, ADRA1A, ADRB3, AFF2, AFF3, AGRN, AJAP1, ALDH1A2, ALKAL1, ALKAL2, ALPL, ALX3, ANK1, ANKMY1, ANKS1B, ANPEP, APBA2, APC2, ARHGAP20, ARHGEF26, ARHGEF4, ARHGEF9, ARMCX4, ARNT2, ARPP21, ASCL1, ASPNAT, ASTN2, ATP10A, ATP6V1C2, ATP6V1E2, ATP8A2, B3GAT1, BAALC, BARHL1, BARHL2, BCORL1, BDNF, BEGAIN, BHLHA9, BHLHE23, BMP8A, BOLL, BTG3, C14orf180, C17orf107, C1QL2, C3orf62, C4orf36, C8orf88, CA3, CA7, CA8, CACNA1C, CACNA1E, CACNA2D3, CACNG7, CACNG8, CADM2, CALM1, CALML3, CALN1, CAMTA1, CBFA2T3, CBLN1, CBX4, CCDC106, CCDC152, CCDC178, CCDC78, CCDC8, CCK, CCNP, CD248, CD38, CDC25B, CDH7, CDHR1, CDT1, CDYL2, CELF2, CELF4, CENPV, CEP131, CFAP251, CFAP46, CFAP47, CFAP92, CFAP99, CFTR, CHAD, CHN2, CHODL, CHRM3, CHRNA3, CHRNA4, CHST8, CHST9, CIMAP3, CIZ1, CKM, CLDN5, CLEC2L, CLMP, CLVS2, CMTM2, CNKSR2, CNMD, CNRIP1, COL11A2, COL23A1, COL9A3, COLEC12, COPS9, CPAMD8, CPLX1, CPM, CPNE9, CPT1C, CPXM1, CRMP1, CSMD1, CSPG5, CTNNA2, CTNND2, CWH43, CXCL12, CYB561D2, CYB5A, CYB5R1, CYB5R2, CYC1, CYGB, CYP1A1, CYP26C1, CYP27A1, DACH1, DACH2, DACT2, DAPK1, DBNDD2, DBX2, DCAF12L1, DCAF12L2, DCDC2C, DCLK1, DDAH2, DDX17, DEGS2, DES, DIO3, DIPK1B, DIPK1C, DLGAP1, DLK1, DLL1, DMRT1, DMRT2, DNAH11, DNAJB6, DOK5, DOK6, DPP6, DPYS, DPYSL4, DRD1, DRD4, DSP, DTNA, DYNC1I1, DYRK4, DYSF, E2F8, EBF3, ECEL1, ECRG4, ECT2L, EDN3, EGFL6, EGFL7, EGR4, EID3, EIF4E3, ELAVL2, ELAVL3, ELMO1, EML1, EML6, ENTREP1, ENTREP2, EPB41L3, EPHA5, EPHA7, ESX1, EVC2, EYA1, EYA4, FAAP20, FAM110B, FAM131A, FAM135B, FAM149A, FAM153A, FAM162B, FAM163A, FAM184B, FAM228A, FARP1, FBLN2, FBP1, FBXO10, FERD3L, FEZF1, FEZF2, FGF4, FGF9, FIGLA, FLNB, FLT4, FN3K, FOLH1, FOXB1, FOXB2, FOXD4, FOXD4L1, FOXD4L3, FOXD4L4, FOXD4L6, FOXE3, FOXF2, FOXI2, FOXI3, FRRS1L, FSTL4, FTH1, GABBR1, GABBR2, GABRA2, GABRA5, GABRG3, GAD2, GALC, GALNT17, GALR1, GAREM2, GAS7, GASK1A, GATA2, GCK, GCM2, GDF6, GFRA1, GIPC2, GLB1L2, GLDC, GNA14, GNAS, GNG4, GPC3, GPC5, GPM6B, GPR101, GPR135, GPR143, GPR158, GPR25, GPRASP1, GPRIN3, GREB1L, GREM1, GREM2, GRIA2, GRIA4, GRID1, GRIK3, GRIK4, GRIN1, GRIN2A, GRIN2B, GRK7, GSC2, GSPT2, GSX1, GTF2IRD2, GTF2IRD2B, GYG2, H1-0, H2AC16, H3C6, H4C3, HAAO, HAP1, HBM, HES2, HHEX, HHIPL1, HIC1, HLA-DPA1, HLA-G, HMX1, HMX2, HMX3, HOXA5, HOXA6, HOXA9, HOXC10, HOXC12, HOXD10, HOXD12, HOXD3, HOXD9, HPDL, HS3ST2, HS3ST6, HSD17B8, HSF4, HSPB6, HTR1B, HTR2C, HTR5A, HVCN1, IGF2BP1, IGSF21, IHO1, IL17RC, INA, INAFM1, IQSEC1, IRF8, ITGA8, ITGA9, JPH3, KBTBD12, KCNA3, KCNA7, KCNAB2, KCNB2, KCNC1, KCNC3, KCNE3, KCNE5, KCNG2, KCNH2, KCNH5, KCNH8, KCNIP4, KCNK10, KCNK13, KCNK9, KCNMA1, KCNN2, KCNV1, KCTD1, KDR, KGD4, KHDRBS2, KIF1A, KL, KLHDC9, KLHL34, KRABD3, KRT19, KRT7, KRTCAP3, L3MBTL4, LAMA1, LBHD2, LBX2, LHFPL3, LHFPL4, LHX4, LINGO2, LINGO3, LIPG, LMX1A, LOC728392, LONRF2, LONRF3, LOXL1, LOXL3, LRATD1, LRRC24, LRRC4, LRRFIP1, LRRN1, LSP1, LVRN, LY6H, LY6L, MADCAM1, MAFB, MAL, MAMLD1, MANEAL, MAP10, MAP1LC3A, MAP7D2, MAP9, MAPK4, MARCHF1, MARCKSL1, MATK, MDGA2, MEGF10, MEGF8, MEIS2, MFAP3L, MFSD6L, MGA, MICU3, MINAR1, MKX, MLNR, MLPH, MME, MPPED2, MPV17L, MRPL45, MT1A, MTA3, MTNR1B, MX2, MYH14, MYRIP, NALCN, NALF2, NAPRT, NBEA, NCAM2, NEFH, NEFM, NEUROG1, NEUROG3, NGEF, NKAIN3, NKX1-1, NKX2-2, NKX2-4, NKX3-2, NKX6-2, NLGN1, NOL4, NPAS4, NPB, NPPC, NPTX2, NQO2, NR0B1, NR2E1, NR2F2, NRG3, NRN1, NSD1, NT5DC2, NTM, NTRK3, NUDT10, NUDT16L1, NWD2, ODAD2, OLIG1, OLIG2, ONECUT1, OPCML, OSR1, PAH, PALD1, PALM2AKAP2, PANX2, PAPOLB, PAX2, PAX5, PAX9, PCBP3, PCDH10, PCDH11Y, PCDH19, PCDH20, PCDH9, PCDHAC1, PCDHB16, PCDHGA10, PCDHGA9, PCDHGB3, PCDHGC4, PDCD1, PDE10A, PDE1B, PDE4B, PDGFD, PDGFRA, PDZRN3, PEG3, PER1, PEX5L, PFKFB4, PFN3, PHF19, PIK3R5, PIP5K1B, PIWIL1, PKDREJ, PKP3, PLAAT5, PLCE1, PLCXD1, PLIN2, PLLP, PLPPR1, PLPPR3, PLPPR5, PLXNB2, PM20D1, PNCK, PNMA3, PODN, POMT1, POU3F4, POU4F1, POU4F2, POU4F3, PPARG, PPFIA4, PPM1E, PPP1R14A, PPP1R1B, PPP1R2B, PPP1R3B, PPP2R2C, PRDM14, PREX2, PRKAR1B, PRKCB, PRKCZ, PRKD1, PRKG2, PRLHR, PROB1, PROKR2, PROM1, PRR36, PRRX1, PRSS50, PSD, PSMA6, PSMA8, PTCHD1, PTF1A, PTPN5, PTPRM, PTPRR, PTPRT, PXDN, RAB11FIP4, RAB39A, RAB39B, RAB8A, RADIL, RAI2, RANBP17, RAP1GAP2, RAPGEF5, RARA, RARB, RASGEF1A, RASGEF1C, RASGRF1, RBFOX1, RBFOX3, RBP4, REM1, RERG, RGS22, RGS3, RIC3, RIMKLA, RIMS4, RNF157, RNF208, RORA, RPLP1, RPP25, RPS6KA3, RPSA2, RTN1, RUNX1T1, RXRG, RYR2, SALL1, SALL3, SALL4, SBSPON, SCNM1, SCO2, SCRIB, SCT, SCUBE1, SCX, SDC2, SEC14L6, SEMA6D, SEPTIN9, SERP2, SEZ6L, SFMBT2, SFRP5, SGCG, SHCBP1L, SHH, SHISA3, SHISA6, SHISA9, SHISAL2A, SHISAL2B, SHOX, SHROOM4, SIM1, SIM2, SKAP1, SKOR1, SLC10A4, SLC13A5, SLC16A3, SLC18A2, SLC18A3, SLC1A6, SLC22A17, SLC22A31, SLC24A4, SLC30A10, SLC33A2, SLC35F1, SLC35F4, SLC40A1, SLC46A3, SLC6A1, SLC6A17, SLC6A2, SLC6A3, SLCO1B3, SLCO4C1, SLCO5A1, SLFN12L, SLITRK2, SMG5, SMIM10L2A, SMIM17, SMIM32, SMIM43, SMOC2, SMPD3, SMTN, SNTG2, SORCS1, SORCS3, SOX1, SOX17, SOX7, SPAG6, SPON1, SPON2, SPRN, SRD5A2, ST6GAL2, ST8SIA5, STK32B, STMND1, SUSD4, SYCE1, SYN2, SYN3, SYNDIG1, SYNE3, SYNGR1, SYT1, SYT10, SYT14, SYT2, SYT9, TAC1, TADA2A, TAF7L, TAFA5, TAPBP, TBC1D30, TBKBP1, TBX1, TBX18, TBX20, TBX5, TBXT, TCAF1, TCERG1L, TCF15, TCF20, TCF24, THSD7A, THY1, TLX3, TM6SF1, TMEFF2, TMEM121, TMEM130, TMEM132C, TMEM163, TMEM178B, TMEM179, TMEM200B, TMEM204, TMEM229A, TMEM240, TMEM47, TMIE, TNFRSF8, TOMM40, TOX3, TP73, TPM1, TPPP3, TRIM67, TRIM71, TSHZ3, TSPYL5, TTC34, TTLL10, TTPA, TTYH1, TUNAR, TUSC1, TVP23A, TWIST2, UAP1L1, UBTF, UCP1, ULBP2, UNC5D, USH1G, USP44, UTF1, VAMP7, VASH2, VAX1, VIPR2, VSX1, WNK4, WRNIP1, XKR4, YPEL1, ZBTB16, ZFP28, ZFP3, ZFP30, ZFP82, ZIC3, ZIC4, ZIK1, ZNF132, ZNF135, ZNF229, ZNF256, ZNF280B, ZNF287, ZNF329, ZNF354C, ZNF43, ZNF443, ZNF454, ZNF461, ZNF470, ZNF48, ZNF501, ZNF525, ZNF527, ZNF536, ZNF541, ZNF565, ZNF671, ZNF677, ZNF682, ZNF790, ZNF804A, ZNF804B, ZNF808, ZNF853, ZP3, ZPBP, ZPBP2, ZSCAN1, ZSCAN10, ZSCAN12, ZSCAN18, ZYG11A

Column: 12903_2023_2887_MOESM9_ESM.xls-Suppl_table9-C1C-C1E_dmr_filter-genebody
Genes (1306): AADAT, ABCC8, ABHD12B, ABR, ACACA, ACSF2, ACTA1, ACTL6B, ACTR3C, ADAM32, ADAMTS10, ADAMTS15, ADAMTS20, ADAMTS8, ADAMTSL3, ADAP2, ADCY1, ADCY5, ADCYAP1, ADCYAP1R1, ADGRA1, ADGRA2, ADGRB1, ADGRD1, ADGRG2, ADGRL3, ADGRV1, ADM5, ADRA1A, ADRA1D, ADRB1, ADRB3, AFF2, AFF3, AGAP1, AGO2, AGRN, AJAP1, AJM1, AKAP6, ALDH1A3, ALKAL1, ALKAL2, ALOX5, ALPL, ALPP, ALX3, AMER2, AMH, AMN, ANK1, ANKMY1, ANKRD13B, ANKRD29, ANKRD30BL, ANKRD34A, ANKS1B, ANTXR2, APBA2, APBB1IP, APC2, AR, ARHGAP20, ARHGAP23, ARHGAP27, ARHGAP44, ARHGEF17, ARHGEF26, ARHGEF33, ARHGEF4, ARMCX4, ARNT2, ARPC1B, ARPP21, ARTN, ARX, ASCL1, ASCL4, ASIC2, ASPNAT, ASTN2, ATP10A, ATP6V1C2, ATP8A2, ATXN7, AUTS2, AVP, AXIN1, B3GNT6, BARX1, BCAR3, BCL11B, BCL2, BCL3, BCL7A, BCOR, BDNF, BEGAIN, BEND4, BHLHA9, BHLHE23, BMP3, BMP8B, BNIP5, BOC, BOLA1, BOP1, BORCS5, BRSK2, BSX, BTNL9, C12orf56, C14orf39, C1QL2, C1QTNF4, C1orf105, C20orf204, C3orf80, C4orf50, C6orf132, C8orf82, C8orf88, CA10, CA7, CA8, CABLES1, CACNA1C, CACNA1H, CACNA1I, CACNA2D3, CACNG2, CACNG6, CACNG8, CADM1, CADM2, CADPS, CADPS2, CALM1, CALN1, CALY, CAMTA1, CASKIN1, CASZ1, CBLN1, CBLN2, CCDC106, CCDC166, CCDC178, CCDC28B, CCDC74B, CCDC8, CCDC92B, CCK, CCNP, CD38, CD99, CDC42BPA, CDH11, CDH2, CDH20, CDH22, CDH4, CDH7, CDH8, CDHR1, CDKN1C, CDKN2A, CDX2, CDYL2, CECR2, CELF2, CELF4, CELSR3, CENPB, CEP131, CFAP47, CFAP73, CFAP77, CFAP99, CHAT, CHCHD6, CHL1, CHODL, CHRM3, CHRNA3, CHRNE, CHST7, CHST8, CHST9, CIMAP3, CIZ1, CLCN4, CLDN5, CLDN7, CLEC14A, CLEC2L, CLEC4G, CLGN, CLIC6, CLVS2, CLYBL, CMIP, CNGA3, CNIH3, CNKSR2, CNMD, CNNM1, CNNM2, CNRIP1, CNTN4, COL11A2, COL12A1, COL14A1, COL18A1, COL25A1, COLEC12, COLGALT2, COMP, CPAMD8, CPLX1, CPLX2, CPM, CPNE9, CRACDL, CRCT1, CRHBP, CRMP1, CRTC1, CSE1L, CSMD1, CSMD2, CSPG5, CTNND2, CWH43, CXCL12, CYB5A, CYB5R2, CYP26A1, CYP26B1, CYP26C1, DAB1, DACH1, DACT2, DAPK1, DBX1, DBX2, DCAF12L1, DCAF12L2, DCDC2C, DCHS2, DCLK1, DCLK2, DDAH2, DDC, DDX25, DDX28, DEDD2, DEF6, DEGS2, DENND1C, DENND3, DES, DGKK, DIPK1B, DIPK1C, DISP3, DLGAP2, DLL3, DLX2, DLX5, DMRT1, DMRT2, DMRTA2, DNAH11, DNAJC3, DOK1, DOK5, DOK6, DOK7, DPEP1, DPP10, DPP6, DPYS, DPYSL4, DRD1, DRD4, DSCAM, DTNA, DUOX1, DUSP29, DUSP8, DUSP9, DYNC1I1, DYRK1B, DYRK4, DYSF, EBF3, EBF4, ECEL1, ECRG4, EDN3, EEF1A2, EGFL6, EGFL7, EGR1, EGR4, EIF4E3, ELANE, ELAPOR1, ELAVL2, ELAVL3, ELL, ELMO1, EMILIN2, EML1, EML6, EMX1, ENTREP1, ENTREP2, EPB41L3, EPHA10, EPHA5, EPHA7, EPHB1, EPOP, EPS8L1, ERBB4, ERICH1, ESPN, ESRRG, ETS1, EVA1B, EVC2, EVX2, EXD3, EXOC3L4, EXPH5, EYA1, EYA2, EYA4, F7, FAAH, FAAP20, FADS6, FAM110B, FAM120B, FAM131A, FAM135B, FAM149A, FAM153A, FAM162B, FAM163A, FAM171A2, FAM184B, FAM43A, FARP1, FAT3, FAT4, FBLN2, FBP1, FBRSL1, FBXL16, FBXL18, FBXL7, FBXL8, FBXO10, FERD3L, FEZF2, FFAR4, FGF13, FGF3, FGF4, FGF8, FIGNL2, FLI1, FLNB, FLNC, FLOT1, FLT1, FLT4, FLYWCH2, FN3K, FOLH1, FOXA2, FOXB1, FOXC2, FOXD2, FOXD3, FOXD4, FOXD4L1, FOXD4L3, FOXD4L4, FOXD4L6, FOXE1, FOXF1, FOXF2, FOXG1, FOXI2, FOXI3, FOXL3, FOXO1, FREM3, FRMD3, FRMD4A, FRRS1L, FSCN2, FSTL4, FTH1, FZD10, FZD5, FZD7, FZD8, GABBR1, GABRA2, GABRA5, GABRG3, GAD2, GALC, GALNT17, GALNT9, GALR1, GALR2, GALR3, GAREM2, GAS7, GASK1A, GATA3, GATA4, GATA6, GBX2, GCK, GDF6, GFI1, GFPT2, GFRA1, GIPC2, GJD2, GJD4, GLB1L2, GLB1L3, GLDC, GLI2, GLIS3, GLT1D1, GNA14, GNA15, GNAT1, GNG4, GNG7, GPC5, GPC6, GPR135, GPR143, GPR153, GPR158, GPR25, GPR27, GPR78, GPR88, GPRIN1, GPX4, GRAMD1B, GRAMD4, GRB10, GREB1L, GREM2, GRIA2, GRIA4, GRID1, GRIK3, GRIK4, GRIN1, GRIN2A, GRIN2B, GRIN3A, GRINA, GRK1, GRK2, GRM1, GRM6, GRM8, GSC, GSC2, GSPT2, GSTCD, GSTM3, GSX1, GSX2, GTF2IRD2, GTF2IRD2B, GYG2, H1-0, H3-7, H3C6, H4C3, HAGHL, HAPLN2, HBM, HCN1, HCN2, HCN4, HCRTR2, HELT, HHIPL1, HIC1, HLA-DPB1, HLA-DQB1, HLA-G, HMX1, HMX3, HNF1B, HOXA1, HOXA3, HOXB7, HOXC12, HOXC13, HOXD11, HOXD12, HOXD3, HOXD4, HOXD9, HPCAL4, HPDL, HS3ST2, HS3ST3B1, HS3ST6, HS6ST2, HS6ST3, HSD17B8, HSPA12A, HSPA1B, HSPA2, HSPB6, HTR1A, HTR2C, HTR6, HVCN1, HYLS1, ICAM5, IDUA, IFFO1, IGSF21, IGSF9B, IHH, IHO1, IL17RE, ILDR2, INA, INAFM1, IQANK1, IQSEC1, IRF2BPL, IRF4, IRS2, IRX3, IRX4, IRX5, ISL1, ISL2, ISLR2, ITGA8, ITGA9, ITPKA, ITPKB, JAKMIP1, JAM3, JPH3, KBTBD11, KCNA3, KCNA7, KCNAB2, KCNB2, KCNC1, KCNC2, KCNC3, KCND3, KCNE3, KCNE5, KCNG2, KCNG3, KCNH2, KCNH3, KCNIP2, KCNIP4, KCNK10, KCNK12, KCNK13, KCNK3, KCNK6, KCNK9, KCNMA1, KCNN1, KCNN2, KCNQ1, KCNQ3, KCNQ4, KCNS1, KCNT1, KCNV1, KCTD1, KCTD8, KDM2B, KDM4B, KGD4, KHDC1, KHDRBS2, KIF1A, KIF26A, KIF5C, KIFC2, KIRREL2, KL, KLF16, KLF2, KLF4, KLHDC8A, KLHDC9, KLHL14, KLHL26, KLHL35, KNDC1, KREMEN2, KRT19, KRTCAP3, L3MBTL4, LACTBL1, LAG3, LAMA1, LAMA5, LAMP5, LAYN, LBHD2, LBX2, LCOR, LEF1, LEFTY1, LHFPL2, LHFPL3, LHFPL4, LHX1, LHX3, LHX4, LHX5, LHX6, LHX9, LIMCH1, LINGO3, LMNTD1, LMO1, LMX1A, LMX1B, LONRF2, LONRF3, LPL, LRATD1, LRATD2, LRFN1, LRIT1, LRMDA, LRRC10B, LRRC38, LRRC8A, LRRFIP1, LSP1, LVRN, LY6H, LY6L, MADCAM1, MAFA, MAFB, MAGI1, MAP10, MAP1LC3A, MAP3K11, MAP7D2, MAP9, MAPK11, MAPK8IP2, MARCHF11, MARCKS, MAST1, MATK, MCIDAS, MDFI, MDGA1, MEGF10, MERTK, MET, MEX3B, MFAP3L, MFSD6L, MGA, MICB, MIDN, MINAR1, MLLT10, MLNR, MLPH, MME, MMP9, MN1, MNX1, MPPED2, MPV17L, MROH6, MSC, MSI1, MTCL3, MTNR1B, MUC4, MUC5B, MXRA8, MYLK4, MYO3A, MYO5B, MYORG, MYOZ3, MYPOP, MYRIP, NALF1, NALF2, NAPRT, NAPSA, NAV2, NBEA, NBEAL2, NCAM1, NDUFAF6, NEFH, NEFM, NES, NETO1, NEURL1, NEURL1B, NEUROG1, NEUROG3, NEXMIF, NF2, NFIB, NFIC, NFIL3, NFIX, NGEF, NHS, NIBAN3, NID2, NKAIN3, NKD1, NKD2, NKPD1, NKX1-1, NKX1-2, NKX2-2, NKX2-4, NKX3-2, NKX6-1, NKX6-2, NKX6-3, NLGN1, NLRP6, NODAL, NOL4, NOL4L, NOTCH1, NPBWR1, NPTX2, NPTXR, NQO2, NR0B1, NR2E1, NR2F1, NR2F2, NR2F6, NR4A1, NR5A2, NRCAM, NRG2, NRN1, NRXN1, NRXN2, NT5DC2, NTM, NTN1, NTNG2, NUDT10, NWD2, NXN, OBSL1, OCA2, ODAD2, OLIG1, OLIG2, ONECUT2, ONECUT3, OPCML, OPRK1, OSR2, OTOP2, OTP, OTUD7A, OTX1, P2RY8, PABPC1L2B, PAH, PALD1, PALM2AKAP2, PANX2, PAQR6, PATZ1, PAX2, PAX3, PAX5, PAX6, PAX7, PAX8, PAX9, PBX1, PCBP3, PCDH10, PCDH11Y, PCDH17, PCDH19, PCDH20, PCDH8, PCDHA1, PCDHB10, PCDHB16, PCDHB3, PCDHB8, PCSK1N, PDE10A, PDE1B, PDE4B, PDGFD, PDGFRA, PER1, PFKFB4, PFN3, PGR, PHACTR3, PHF13, PHF19, PHLDB1, PHOSPHO1, PHYHIPL, PIEZO1, PIF1, PIK3R5, PIP5K1B, PITX1, PITX2, PITX3, PKD1, PKDREJ, PKP3, PLAC1, PLCD1, PLCE1, PLCG1, PLD4, PLIN2, PLLP, PLPPR1, PLPPR3, PLXNB2, PLXNC1, PLXND1, PM20D1, PNCK, PNMA3, PNPLA7, POLR3B, POPDC1, POU3F3, POU3F4, POU4F2, POU4F3, PPARG, PPFIA4, PPIC, PPM1N, PPP1R13L, PPP1R14A, PPP1R16A, PPP1R1B, PPP1R2B, PPP1R3B, PPP1R3F, PPP2R3B, PPP2R5C, PRCD, PRDM13, PRDM16, PRDM8, PREX1, PREX2, PRKAR1B, PRKCB, PRKCE, PRKCZ, PRKD1, PRKG1, PRKG2, PRMT8, PROB1, PROKR2, PROM1, PRRT1, PRRT1B, PRRX1, PRRX2, PRSS33, PRTN3, PSD, PSMA6, PSMA8, PSTPIP2, PTCHD1, PTF1A, PTGDR, PTGDS, PTGER1, PTGR3, PTP4A3, PTPN5, PTPRD, PTPRF, PTPRG, PTPRN2, PTPRR, PTPRT, PYY, RAB11FIP4, RAB39A, RAB39B, RAD52, RADIL, RAI1, RAI2, RAP1A, RAP1GAP2, RAPGEF5, RAPGEFL1, RARB, RASAL3, RASD1, RASGEF1A, RASGRF1, RASGRP2, RASL10A, RAX, RBFOX3, RBP4, RDX, RELB, REM1, RERG, RFX1, RGPD1, RGPD4, RGS17, RHOQ, RIMS4, RIN3, RIPPLY3, RNF157, RNF207, RNF220, RNFT2, RNH1, ROBO2, ROBO3, ROR2, RORA, RPP25, RPSA2, RPTOR, RSPO1, RSPO3, RTN1, RUNX1T1, RUVBL1, RXFP3, RXRG, RYR2, RYR3, S1PR5, SACK1H, SALL3, SALL4, SAMD11, SBNO2, SBSPON, SCARA5, SCN3B, SCN5A, SCNN1D, SCO2, SCRIB, SCRT1, SCRT2, SCT, SCUBE1, SDC2, SEC14L6, SELENOV, SEMA6A, SEMA6C, SEMA6D, SEPTIN9, SERPINE2, SEZ6L, SFMBT2, SFRP5, SH2B2, SH2D3A, SH3D19, SH3GL3, SH3PXD2A, SHANK1, SHANK3, SHCBP1L, SHH, SHISA2, SHISA3, SHISA6, SHISA9, SHISAL2A, SHISAL2B, SHOX, SHOX2, SHROOM4, SIL1, SIM1, SIM2, SINHCAF, SIPA1L3, SIX2, SIX3, SKOR1, SKOR2, SLC10A4, SLC12A8, SLC16A3, SLC16A8, SLC18A2, SLC1A6, SLC22A17, SLC22A31, SLC24A2, SLC24A4, SLC25A42, SLC30A10, SLC32A1, SLC35F1, SLC35F4, SLC37A1, SLC46A3, SLC5A2, SLC5A5, SLC67A1, SLC68A1, SLC6A1, SLC6A17, SLC6A2, SLC6A3, SLCO4C1, SLCO5A1, SLFN12L, SLIT2, SLITRK1, SLITRK2, SLITRK5, SMG6, SMIM10L2A, SMIM32, SMOC2, SMTN, SNAI1, SNAP91, SNCB, SND1, SOBP, SOCS2, SORCS1, SORCS3, SOST, SOWAHA, SOWAHB, SOWAHD, SOX11, SOX14, SOX17, SOX18, SOX3, SOX6, SOX8, SOX9, SP6, SPAG6, SPART, SPATA18, SPEG, SPMIP8, SPOCK1, SPOCK2, SPON1, SPON2, SPRING1, SPRN, SPRY4, SPTB, SPTBN4, SQSTM1, SRCIN1, SRD5A2, SSTR1, ST6GAL2, ST6GALNAC5, ST8SIA3, ST8SIA5, STAC2, STK24, STK25, STK3, STK32B, STMN3, STMND1, STOX2, STYXL2, SYN2, SYN3, SYNDIG1, SYNGR1, SYT1, SYT10, SYT14, SYT2, SYT9, SYTL1, TAC1, TACC1, TAF4, TAF7L, TAFA5, TAL1, TAMALIN, TBC1D14, TBC1D16, TBC1D30, TBCD, TBKBP1, TBR1, TBX15, TBX3, TBX4, TBXT, TCAF1, TCF15, TCF20, TCF24, TCF7L1, TCF7L2, TELO2, TEX14, TFPI, TFPI2, TH, THSD4, THSD7A, TIMP2, TLX2, TLX3, TM6SF1, TMC4, TMC5, TMEFF2, TMEM121, TMEM121B, TMEM130, TMEM132B, TMEM132C, TMEM132D, TMEM145, TMEM151B, TMEM163, TMEM178A, TMEM179, TMEM200B, TMEM200C, TMEM229A, TMEM240, TMEM271, TMEM47, TMEM79, TMIE, TMPRSS9, TNFAIP2, TNFRSF11A, TNFRSF8, TNPO2, TNXB, TOR4A, TOX3, TP73, TRH, TRIM14, TRIM15, TRIM29, TRIM67, TRIM71, TRIM72, TRPC4, TRPV3, TRPV4, TSC22D4, TSPAN4, TSPAN9, TSPEAR, TTBK1, TTC27, TTC28, TTC34, TTC6, TTPA, TTYH1, TTYH2, TULP2, TUNAR, TUSC1, TWIST2, UCHL1, UCN, UCP1, ULBP1, UNC5D, UNC93B1, UNCX, UPF1, USH1G, USP44, UTF1, UVSSA, VASH2, VAX2, VSTM2B, VSX1, VSX2, WDR37, WDR97, WNK4, WNT3, WNT3A, WNT7B, XKR4, XKR5, XKR6, ZAR1, ZBTB16, ZBTB22, ZBTB46, ZBTB7C, ZDHHC19, ZFP28, ZFP3, ZFP30, ZFPM1, ZFYVE28, ZIC1, ZIC3, ZIC4, ZIK1, ZMIZ1, ZMYND12, ZNF135, ZNF229, ZNF251, ZNF274, ZNF280B, ZNF354C, ZNF43, ZNF443, ZNF470, ZNF48, ZNF497, ZNF501, ZNF516, ZNF525, ZNF536, ZNF541, ZNF565, ZNF606, ZNF648, ZNF671, ZNF682, ZNF703, ZNF790, ZNF804A, ZNF804B, ZNF808, ZNF837, ZPBP, ZSCAN1, ZSCAN12, ZSCAN18, ZYG11A
